Source: Rummagene, which extracts columns of genes from supplementary tables. Genes are given as human symbols even where the study used another organism, and not in the table's order.

Genes (6): TOX3, THADA, RAB5B, HMGA2, FSHR, YAP1
Column: 97320630015812.nxml--Gene
Caption: level (3.19 ng/ml) and FSHR variant rs2268361 in the control group (p = 0.016, **Table 5**)  Relationship between the six variants and AMH cutoff level in PCOS and control groupsTHADATOX3FSHRYAP1RAB5BHMGA2

Paper: PMC6936662
